Gene lists read by software from the paper's tables and supplementary files (Rummagene). Names were converted to human gene symbols, whatever the organism studied; row order is not kept.

Genes (6): FOS, ALDH2, TLR2, TXNRD1, IL1B, C5AR1
Column: 41598_2021_Article_1691.nxml--Key_genes
Caption: A total of **1**  Protein crystal information and the score of the best binding compoundsALDH2C5AR1IL1 betac-FOSTLR2TRXR1

Paper: PMC8604969
